Gene lists read by software from the paper's tables and supplementary files (Rummagene). Names were converted to human gene symbols, whatever the organism studied; row order is not kept.

Genes (341): ACAN, ACP5, ACVR1, ADAMTS10, ADAMTS17, ADAMTSL2, AGA, AGPS, AKT1, ALPL, ALX1, ALX3, ALX4, AMER1, ANKH, ANO5, ANTXR2, ARHGAP31, ARID1A, ARID1B, ARSB, ARSL, ATP6V0A2, B3GALT6, B4GALT7, BHLHA9, BMP1, BMP2, BMPER, BMPR1B, BPNT2, CA2, CANT1, CASR, CC2D2A, CCDC8, CCN6, CCNQ, CDC6, CDH3, CDKN1C, CDT1, CEP290, CHRNG, CHST14, CHST3, CHSY1, CILK1, CKAP2L, CLCN5, CLCN7, COG1, COL10A1, COL11A1, COL11A2, COL1A1, COL1A2, COL2A1, COL9A1, COL9A2, COL9A3, COMP, CREB3L1, CREBBP, CRTAP, CTSA, CTSK, CUL7, DDR2, DHCR24, DHODH, DLL3, DLX3, DLX5, DLX6, DMP1, DOCK6, DVL1, DYM, DYNC2H1, DYNC2I1, DYNC2I2, EBP, ECEL1, EFNB1, EFTUD2, EIF2AK3, ENPP1, EOGT, EP300, ERF, ESCO2, EVC, EVC2, EXT1, EXT2, EZH2, FAM111A, FAM20C, FBLN1, FBN1, FBN2, FBXW4, FERMT3, FGF10, FGF16, FGF23, FGF9, FGFR1, FGFR2, FGFR3, FIG4, FKBP10, FLNA, FLNB, FMN1, FUCA1, FZD2, GALNS, GALNT3, GDF3, GDF5, GDF6, GJA1, GLB1, GLI3, GNAS, GNPAT, GNPTAB, GNPTG, GNS, GORAB, GPC6, GPX4, GREM1, GUSB, HDAC4, HDAC8, HES7, HGSNAT, HOXA11, HOXA13, HOXD13, HPGD, HSPG2, IDH1, IDH2, IDS, IDUA, IFITM5, IFT122, IFT140, IFT172, IFT43, IFT80, IHH, IKBKG, IL1RN, INPPL1, KAT6B, KIF22, KIF7, KMT2A, LARP1, LBR, LEMD3, LFNG, LIFR, LMBR1, LMNA, LMX1B, LONP1, LPIN2, LRP4, LRP5, LTBP2, LTBP3, MAFB, MAN2B1, MAN2C1, MANBA, MATN3, MEGF8, MEOX1, MESP2, MGP, MKS1, MMP13, MMP2, MMP9, MNX1, MSX2, MTAP, MYBPC1, MYH3, MYH8, MYO9B, NAGLU, NEK1, NEU1, NF1, NFIX, NIN, NIPBL, NKX3-2, NLRP3, NOG, NOTCH2, NPPC, NPR2, NSD1, NSDHL, OBSL1, OFD1, ORC1, ORC4, ORC6, OSTM1, P3H1, P4HB, PAM16, PAPSS2, PCNT, PCYT1A, PDE3A, PDE4D, PEX7, PHEX, PIGA, PIGV, PIK3CA, PITX1, PLEKHM1, PLOD2, PLS3, POLR1C, POLR1D, POP1, POR, PPIB, PRG4, PRKAR1A, PTDSS1, PTH1R, PTHLH, PTPN11, PYCR1, RAB23, RAB33B, RAD21, RASGRP2, RBM8A, RBPJ, RECQL4, ROR2, RPGRIP1L, RUNX2, SALL1, SALL4, SBDS, SEC24D, SEM1, SERPINF1, SERPINH1, SETD2, SF3B4, SGSH, SH3BP2, SH3PXD2B, SHH, SHOX, SKI, SLC17A5, SLC26A2, SLC29A3, SLC34A3, SLC35D1, SLC39A13, SLCO5A1, SMAD3, SMAD4, SMARCA4, SMARCAL1, SMARCB1, SMC1A, SMC3, SNRPB, SNX10, SOST, SOX9, SP7, SPARC, SULF1, SUMF1, TBCE, TBX15, TBX3, TBX4, TBX5, TBX6, TBXAS1, TCF12, TCIRG1, TCOF1, TCTN3, TGDS, TGFB1, TGFB2, TGFBR1, TGFBR2, THPO, TMEM216, TMEM38B, TMEM67, TNFRSF11A, TNFRSF11B, TNFSF11, TNNI2, TNNT3, TONSL, TP63, TPM2, TRAPPC2, TREM2, TRIP11, TRPS1, TRPV4, TTC21B, TWIST1, TYROBP, WDR19, WDR35, WNT1, WNT10B, WNT3, WNT5A, WNT6, WNT7A, XYLT1, XYLT2, ZMPSTE24
Column: HUMU-2026-5521427-s001.xlsx-Gene_panels-Supplementary_Table_1_Genes_included_in_the_TES_panels_and_the_clinical_OI_panel

Genes (6): BMP1, COL1A1, COL1A2, FKBP10, IFITM5, WNT1
Column: HUMU-2026-5521427-s004.xlsx-Supple_4-Supplementary_table_4_Pathogenic_gene_variants_and_patients_clinical_data

Paper: PMC13617250
